Gene lists read by software from the paper's tables and supplementary files (Rummagene). Names were converted to human gene symbols, whatever the organism studied; row order is not kept.

Genes (6): MC2R GHDC SLC18A1 TTC23L CD300LG FBXL20
Column: 12711_2021_Article_653.nxml--Gene
Caption: of the rabbit lines and absent (0/0) in the other and that affect the TTC**2**  Functional mutations (INDEL or SNVs) fixed in one of the rabbit lines and absent in the other lineMC2RTTC23LENSOCUG00000031631ENSOCUG00000006264SLC18A1FBXL20GHDCCD300LG

Genes (253): PPP3CB EEPD1 ANLN DNAJC7 PHAF1 LDLRAD4 SH3BP5 CCDC18 PGAP3 TOP2A LASP1 CACNB1 PGM3 VIPR2 PRKD3 SANBR EFCAB3 TRAM1 PRRC2C CFAP70 CCNB2 FANCM ASB16 NR1D1 CSF3 PPWD1 SLC4A7 PSMB3 TASP1 AOAH TTC7A ATP8A2 DHX35 CCR10 RAPGEFL1 JARID2 CES3 DTNBP1 KRT15 ECT2L BRDT CDK12 CUL5 ERBB2 KLHL28 TBC1D5 TNS4 COQ8A KRT33A CCR7 CCDC28A PLEKHM1 ELMOD1 RUNDC1 SLC4A1 NME9 RWDD2A ME1 ARMC8 ERBIN JUP OPRK1 ODAD4 TEK ITGB5 SLC18A1 AGXT2 FGD5 MED24 PSAT1 GATA3 STAC2 ACE REPS1 FANCL POLR3E CAND2 HACD2 VPS25 CYB561 DYNC1LI2 ATPAF1 CYP39A1 FAM135A EZH1 PPP1R1B B3GAT2 TRADD WNK4 PNPLA8 CWC27 ATP6V0A1 PLCD3 TTC32 FKBP10 SHISA2 PARP8 MATCAP2 PIK3CB DNAJC21 IFT74 CALM2 DNTTIP2 PLEKHH3 TOGARAM1 BTBD8 IFT122 ESF1 MATCAP1 RAMP2 CDH5 MC2R SLC25A39 CKLF CD300LG MARCHF10 CNTNAP1 EEF2K PLXDC1 LYPLA1 SLC44A5 XPR1 MRPS25 PIP4K2B SLC26A7 TAF3 ATP5F1C CNTD1 MYOC GJD3 ELMO3 HROB CEP78 ALDH1A1 EMB FAM81A CCDC174 PARM1 CASC3 AOC3 KCNH4 ITIH2 UTRN NOL3 GSDMA OTUD6B RND2 CDC42BPA NRXN1 CYP1B1 NPBWR1 RPRM KANSL1 MBD4 TSHR PIK3R3 MAPT TAGLN3 MRPL15 KCNH6 HDAC5 MRC2 GHDC NMT1 EFCAB13 ABCA4 PTGES3L BRCA1 FAAH AHCTF1 TANC2 TAS2R16 MYO1E HSF4 P3H4 ACADM HFM1 LRRC69 KRT34 ADRA1B PSME3 BOD1L1 DIPK1A NEK10 HCRT STARD3 TTC23L MLX DZIP1L OIT3 CENPK TXLNB NR2C2 KLHL10 SLC9C1 XKR9 GRN GUCY1A2 KRT39 STXBP5 LRRC41 PHLDB2 KRT23 CWF19L2 ESYT3 CMTM3 KRT10 ABRACL THRA HERPUD2 RP1 FAIM FBXL20 RPAP2 P4HA1 DOP1A TMUB2 ITIH5 MAGI2 ANKRD13C TGFBR3 RUNDC3A DYNC2H1 KIN CFAP61 NDUFAF5 COA3 DHX58 EPCAM DNM3 NOSTRIN KAT2A COL6A5 KRT16 SMYD3 ZNF385C BCHE ATXN7L3 ITGA2B ARHGAP27 RAB28 MRAS PSMD3 CWC25 G6PC3 LMO7 CD200 NAGLU RB1CC1 KALRN MYL4 PTGER3 TMC1
Column: 12711_2021_653_MOESM6_ESM.xlsx-Sheet1-Gene
Caption: genes that are implicated in a wide range of functional categories (see Additional file **6**)  Additional file 6. Gene ontologies and descriptions of each candidate gene identified in the true signatures of selection, using biomaRt

Genes (87): ITIH2 MBD4 GUCY1A2 TTC7A ARHGAP27 NOL3 FBXL20 PRRC2C SLC25A39 FGD5 PLCD3 ERBIN PPP3CB ESYT3 CES3 PHLDB2 TTC23L THRA NRXN1 EMB GHDC AOAH KIN PIK3R3 ATPAF1 ERBB2 XPR1 DNTTIP2 RAB28 PTGER3 LASP1 DHX35 ACE NAGLU EEPD1 RND2 ARMC8 GJD3 HACD2 ELMO3 RUNDC3A NOSTRIN HMGB1 PGAP3 IFT74 ESF1 CDC42BPA TRAM1 BRDT TASP1 CD300LG MYO1E DTNBP1 MATCAP2 TANC2 DYNC1LI2 DNM3 ODAD4 TXLNB SLC4A1 PLEKHM1 GSDMA ABRACL MC2R VPS25 CFAP61 EEF2K PSMD3 COL6A5 NME9 TBC1D5 SMYD3 EZH1 SLC18A1 KLHL28 ECT2L MRAS JARID2 CYB561 IFT122 OTUD6B SLC4A7 B3GAT2 PARP8 CWF19L2 WNK4 MYOC
Column: 12711_2021_653_MOESM5_ESM.xlsx-Sheet1-GENE; 12711_2021_653_MOESM4_ESM.xlsx-Sheet1-GENE
Caption: 373 presented functional mutations that affect their transcription unit (see Additional files 4 and **5**)  Additional file 5. Total number of SNVs identified in the true signatures of selection regions for environmental variance of litter size. SNVs identified by WGS analysis to be located in a UTR or splicing region or with a frameshift effect. For each variant, the position is indicated according to the chromosome (OCU) and base pair (bp) location. REF shows the allele in the reference genome (Oryctolagus cuniculus v2.0.103) and ALT the alternative variant identified in the rabbit lines. Low and High show the allelic distribution in each line where 0 indicates the reference allele, 1 the alternative allele, and 2 a new variant

Paper: PMC8276493
